Paper: PMC8042991
Source: Rummagene, which extracts columns of genes from supplementary tables. Genes are given as human symbols even where the study used another organism, and not in the table's order.

Column: 12935_2021_Article_1898.nxml--Genes_groups
Caption: by real-time PCR: stemness genes; KLF4, OCT4, SOX2, NANOG and C-MYC, EMT genes; Vimentin, SNAIL**1**  Primers used for quantitative RT-PCRHousekeeping geneStemness genesKLF4SOX2NANOGOCT4-AEMT genesSNAIL1TWIST1N-cadherinE-cadherinZEB1ABC TransporteABCB1ABCC1
Genes (8): ABCB1 ABCC1 KLF4 NANOG SNAI1 SOX2 TWIST1 ZEB1
